Paper: PMC11648296
Source: Rummagene, which extracts columns of genes from supplementary tables. Genes are given as human symbols even where the study used another organism, and not in the table's order.

Column: 40104_2024_1120_MOESM1_ESM.xlsx-Table_S7-Unnamed_1
Genes (328): ABCA5, ABCB1, ABHD16B, ACOXL, ACSL5, ADAMTS1, ADH4, ADHFE1, AFF2, AHR, AKAP7, ALDH3A2, ALG5, ALKBH8, ANGPT1, ANKDD1A, ANKUB1, ANXA10, ARAP1, ARHGAP20, ARHGAP21, ARHGAP32, ARHGAP4, ATP5MG, ATP5PB, AZGP1, BCAS1, BMP4, BNIP1, BPGM, C1GALT1, CA5A, CACNB2, CALD1, CALHM4, CALU, CCDC6, CCDC78, CCNT2, CD109, CD34, CD83, CD9, CDHR1, CDHR3, CDKN2B, CEBPB, CEPT1, CFAP69, CHD1L, CHD2, CHMP2B, CHST11, CLK4, CMC4, COG6, COL11A1, COL23A1, CPAP, CPT2, CPVL, CREG1, CROCC, CUBN, CUX1, CYSLTR2, CYYR1, DACH1, DCUN1D4, DENND4A, DNAI3, DNAJC10, DPY19L3, DRAP1, DROSHA, DUSP10, DUSP5, ECHDC1, ECI2, EED, EGR1, ELAVL2, ENAH, ENHO, ENKUR, ENPP5, ESM1, ETFB, EXOC5, EXT2, FAAH2, FAM199X, FAM20C, FAM50B, FAM78B, FANCL, FAT2, FH, FXYD7, GABRB1, GALNT15, GALNT7, GBE1, GCFC2, GDNF, GEMIN5, GFPT1, GLO1, GLRA1, GMFG, GNA13, GPAM, GPR173, GRIK4, GRM5, H6PD, HAND2, HDAC2, HDAC7, HDGFL1, HDGFL3, HEATR5A, HES1, HES4, HMGA2, HOXD8, HP, HSD17B4, HYDIN, IFT22, INO80D, IQSEC2, IRX5, ISLR, ITGA4, ITGB1, JCAD, KCNRG, KCNT2, KCTD1, KCTD15, KIF15, KIF26B, KLF15, KLF6, KLHL9, LAMP3, LCN15, LMF2, LPCAT3, LPIN1, LRIT2, LRRC8C, LRRN1, LRRN4, LZTS3, MAGI2, MAP1B, MAP4K3, MAPK4, MARK1, MC1R, MCTS1, MEF2C, MFN1, MIA2, MKLN1, MPL, MROH1, MRPS33, MSANTD4, MSI2, MSR1, MSRA, MTM1, MXI1, MYBL2, MYBPHL, MYZAP, NABP1, NASP, NBEA, NDUFA12, NDUFS4, NEDD4, NEDD9, NENF, NF2, NGFR, NIN, NMUR1, NOVA1, NR5A2, NT5C2, NUMA1, ODAD2, OSBP2, PAH, PAMR1, PAX3, PCDH15, PCDHB6, PCTP, PDAP1, PELO, PGBD2, PHYH, PIEZO2, PLD1, PLS1, PLS3, PNPLA1, PNPLA4, POLE2, POLM, POSTN, PPP1R12C, PRAME, PRKX, PRL, PROC, PRR5L, PRSS35, PTGFR, PTH1R, PTPRC, PTS, R3HCC1, RAD51B, RASL11B, RBMX, RC3H2, RFX3, RICTOR, RMDN2, RNF212, RNF4, ROCK1, ROPN1, RPIA, RPS20, RPS29, RPS3A, RPS6KB1, RPS9, RRN3, SAP30L, SAYSD1, SEMA5A, SEPTIN10, SERPINH1, SESN2, SGSH, SLC12A2, SLC29A4, SLC35B4, SLC35F5, SLC38A2, SLC4A7, SLITRK3, SMARCA2, SMIM15, SND1, SOAT2, SOX4, SOX9, SPAM1, SPDYA, SPINK13, SPINK5, SRFBP1, SRPK2, SSC4D, STARD13, STIL, STRA8, STXBP6, SUMO1, SWAP70, TADA1, TAS2R1, TBC1D10A, TCEAL7, TDRD6, TEAD1, TEX11, TIAM2, TMA16, TMEM116, TMEM120B, TMEM177, TMEM178A, TMEM41B, TNS1, TPP2, TRAF5, TRAPPC1, TRIM44, TRPC6, TRUB1, TSC22D2, TTC7B, TYW5, UBE2D2, UCN3, USP12, USP14, USP25, VGF, VLDLR, VPS37C, WAC, WEE1, XRCC1, YIPF5, YTHDC2, ZC3H12C, ZDHHC14, ZFP36L1, ZGRF1, ZHX3, ZMPSTE24, ZMYND11, ZNF134, ZNF316, ZNF45, ZNF664, ZSCAN25

Column: 40104_2024_1120_MOESM1_ESM.xlsx-Table_S7-Unnamed_2
Genes (230): ABHD12B, ACCS, ACTR3, ADAMTS5, ADH1C, AGRN, AKR1B1, AKR1C8, AKR1E2, ALDH2, ALPK1, ANAPC15, ANGPTL5, ANOS1, AP5M1, APCDD1, ARHGEF6, ARL15, ARPC1A, ASNS, ATL2, ATOX1, ATP11B, ATR, ATXN7L1, AVPR2, BANP, BARX2, BCL2L11, BCO2, BEX3, BLVRA, BRAF, BRPF3, BTBD9, CABP7, CASTOR1, CCDC12, CCDC14, CCDC17, CCDC81, CD247, CD5, CFAP100, CHST8, CLK4, CMPK1, CNOT4, CNTFR, CNTROB, COL23A1, COL26A1, COMMD9, CREBRF, CRLS1, CSAD, CTSC, CUL4B, CWH43, CXXC5, DDX60, DEF8, DLG3, EDF1, ELAPOR1, ELMOD1, EMG1, ESX1, ETF1, FAM193A, FBXO38, FDX1, FGF14, FGFRL1, FHIP2A, FJX1, FMO5, FUNDC2, GABRA4, GALNT10, GARIN4, GHITM, GLP1R, GNB4, GPR157, GRIA4, HECTD1, HGH1, HMGB2, HOXD1, IDS, IFT52, INA, ITGA1, KIAA2012, KMT2A, KMT2E, LDLRAD3, LGI4, LOX, LOXL2, LRBA, LRGUK, LRIT1, LRR1, LYN, MAIP1, MAMLD1, MAP3K19, MAP3K2, MAP6, MARCKS, ME1, MED18, METRN, MIOX, MORC2, MORN3, MRLN, MRO, MRPL19, MRPL22, MRPS27, MTPAP, NAA11, NDUFAF2, NDUFS1, NECAP2, NFU1, NPHP1, NR2C1, OPN1SW, OSMR, PARP4, PARVA, PAX4, PDE2A, PEDS1, PHB1, PLXNA2, PMFBP1, POGK, POLR2M, POU1F1, PRP4K, PRTFDC1, PTPN4, PUM3, PXDC1, RAB11A, RB1, RCAN2, RCOR3, RFLNA, RFX7, RGS9, RNF112, RNF146, RPL21, RPS6KA5, RRS1, RUFY4, RWDD1, SAMD4B, SC5D, SEPHS1, SH2B2, SI, SLC17A5, SLC1A7, SLC25A27, SLC26A11, SLC36A1, SLC5A4, SMAD9, SMC3, SMNDC1, SMYD3, SNX13, SORT1, SPG21, SPINK14, SRP9, STEAP2, STRA6, SWAP70, SYDE2, TAF7, TECTB, TEX44, THOC1, TIE1, TM6SF1, TMEM170B, TMEM229A, TMEM242, TMEM42, TNIK, TNNT1, TNRC18, TOP1, TRIL, TRIM13, TRIM56, TRMT61B, TRPC4, TSEN34, TSGA10IP, TSPYL2, TUBD1, UBE2E3, UBOX5, USP14, USP46, VAC14, VDR, VSIG10L, VWF, WDR70, WDR77, WEE1, WWTR1, ZBTB46, ZBTB6, ZNF283, ZNF428, ZNF507, ZNF853, ZP3, ZSCAN16

Column: 40104_2024_1120_MOESM1_ESM.xlsx-Table_S7-Unnamed_3
Genes (136): ACCSL, ACMSD, AEBP1, AKR1A1, ALDH1L1, ANK3, ANTXR1, AP1S1, ATF3, BCL10, BEND7, BICDL1, BNC1, BUD31, C1GALT1C1, CADM4, CARD14, CCDC136, CELSR2, CEP126, CFAP221, CFAP99, CHMP7, CIMAP3, CLDN15, CMKLR2, CNOT8, COLEC12, COMMD2, CRH, CXCR2, DHODH, DNAH8, DNAI1, DNAJC5, ELOVL1, ENPP4, EPS8L1, ETV7, FASTKD5, FBXL18, FGD6, FOLR1, FOSL1, FSCN3, GDPD2, GDPD5, GPR101, GTSF1L, HAGHL, HAND1, HOXD10, HPN, HSPA9, HYAL4, ILDR2, IPO7, KALRN, KBTBD3, KCNAB3, KCNH1, KCNK5, KDELR2, KDM5C, LHFPL3, LRFN1, MAGOH, MBOAT7, MCM8, MEGF11, METTL21C, MGAT2, MOS, MTCP1, MYL3, NAA10, NCAPH2, NKG7, OSM, PCGF6, PHB2, PLA2G7, PLCG1, PLEKHO2, PLET1, PPP1CB, PRKAB2, PSD2, PSMA5, PSPC1, PTMA, PTPN1, PYGL, RABGAP1, RASL11A, RCBTB2, RCC1, RCSD1, RDX, RGR, RHOF, RNF223, RNFT1, RSPO3, SAP30, SERTM1, SH3D19, SLC2A5, SLN, SMTN, SPARC, SPATA21, SPON2, STC2, STOML1, TAL1, TCF25, THNSL1, THOC5, TMEM106C, TMEM141, TMEM225B, TRAPPC3L, TRIM44, TUBAL3, UBE4A, ULK2, WDR91, WDR97, YWHAG, ZCCHC18, ZDHHC3, ZNF354A, ZNF639, ZNF740, ZSWIM6

Column: 40104_2024_1120_MOESM1_ESM.xlsx-Table_S7-Unnamed_4
Genes (77): ANKRD66, ARF5, AVP, BRCC3, CCDC85B, CCSER2, CD3G, CDC20, CHD3, CLIC5, CTBP1, CWF19L2, DAGLB, DDAH1, DIPK1B, DNAAF2, DSE, EIF4A3, EXOSC7, FAM219A, FAXDC2, FLNC, HOXD12, HSPB1, INPPL1, IST1, ITGB7, KCNMB3, KIF4A, LIF, LIM2, LOXL1, LRP8, MAF1, MED13, NEFH, NET1, NRG2, OVGP1, PACC1, PLAG1, PLOD3, POLD2, PRDX1, PROP1, PRSS50, PSRC1, PTCD1, PTPN6, PXT1, RDH13, RENBP, RHOBTB2, RPUSD1, SCN1B, SCO2, SCRG1, SELENOM, SETD1B, SLC25A53, SLC41A3, SMG9, SPIRE2, SYCN, SYPL2, SZRD1, TMC4, TMEM140, TOX2, TPD52L2, TRIM55, TRNAU1AP, TTLL10, WASL, ZFYVE28, ZNF655, ZNHIT1

Column: 40104_2024_1120_MOESM1_ESM.xlsx-Table_S7-Unnamed_5
Genes (44): AGPAT2, ATN1, ATP6V1F, ATXN7L2, CALML5, CD3D, CIMAP1B, CLDN15, CNOT3, CPSF4, DENND2D, EVX2, FANCA, FBXO42, FIBP, GAA, GCC1, HCFC1, HPD, KCNN4, KCTD20, KLHDC1, LMF1, LMOD2, MAEA, MED8, MEP1A, MMACHC, MYBPHL, MYL7, NAA38, OXT, PAK4, RAB42, SDR16C5, SHARPIN, SLC61A1, SRRM3, TMIE, TMSB15B, TNFRSF18, VBP1, ZBED8L, ZNF821

Column: 40104_2024_1120_MOESM1_ESM.xlsx-Table_S7-Unnamed_6
Genes (31): ACP7, ALS2CL, AMIGO1, ATP5MF, ATXN1L, CCDC40, CD3E, CTSW, EGFL7, ENO2, ESPL1, FIS1, GCK, GNRH2, GPAA1, IRAK1, MDH2, PRPF31, PSMD9, RAB39B, SDF4, SORT1, SYCE3, SZT2, TAF12, TESK2, TMEM88, TNPO3, UVSSA, VPS9D1, ZKSCAN5

Column: 40104_2024_1120_MOESM1_ESM.xlsx-Table_S7-Unnamed_7
Genes (19): B3GALT6, CDK10, CLIC2, CPT1B, EFEMP2, EXOSC4, GMEB1, HYI, IRF5, KDM6B, LRRC23, MECP2, MRPS26, OSCAR, PFDN5, PSMA5, STYXL1, TBC1D16, ZKSCAN5

Column: 40104_2024_1120_MOESM1_ESM.xlsx-Table_S7-Unnamed_8
Genes (11): ARSA, DNAH2, KCP, MUS81, OPLAH, PTPRA, SP7, SPSB2, TEX28, UBE2J2, YTHDF2

Column: 40104_2024_1120_MOESM1_ESM.xlsx-Table_S9-Unnamed_1
Genes (101): ADAMTS5, AEBP1, AGRN, ANTXR1, ARHGAP21, ARHGAP32, ATF3, ATN1, ATXN7L2, BCL2L11, BEND7, BMP4, CCDC14, CCDC6, CELSR2, CHD1L, CHST11, CLIC5, CNOT3, CUX1, DDAH1, DROSHA, EED, EGR1, ELAPOR1, FAM193A, FAM199X, FAM20C, FAM78B, FBXO42, FJX1, FLNC, FOSL1, GAA, GABRB1, GPR162, H6PD, HCFC1, HGH1, HOXD8, INO80D, IQSEC2, KDM6B, KMT2A, KMT2E, LIF, LPIN1, LRFN1, LRRC8C, LRRN1, LZTS3, MAF1, MAGI2, MAMLD1, MAP1B, MARK1, MXI1, NABP1, NBEA, NEDD9, NOVA1, NR5A2, PARP4, PCNX3, PGBD2, PLAG1, PLEC, PLXNA2, POSTN, PPP1CB, PSMA5, PSPC1, PSRC1, PTPN6, RASL11B, RCAN2, RFX3, RFX7, RNF4, SETD1B, SH2B2, SLC36A1, SMG9, SOX9, SPIRE2, SPON2, SUMO1, SZT2, TBC1D16, TEAD1, TMEM242, TNNT1, TOP1, TOX2, TRAF5, TTC7B, VPS37C, WASL, YTHDF2, ZFP36L1, ZNF853

Column: 40104_2024_1120_MOESM1_ESM.xlsx-Table_S10-Table_S10_The_putative_TFBSs_in_the_NORSF_core_promoter
Genes (75): ATF1, BARHL1, BARHL2, BARX2, DLX1, EN1, ETS1, FOXA1, FOXA2, FOXA3, FOXC1, FOXC2, FOXD1, FOXD2, FOXF2, FOXG1, FOXI1, FOXJ2, FOXK1, FOXK2, FOXL1, FOXL2, FOXN3, FOXO1, FOXO3, FOXO4, FOXO6, FOXP1, FOXP2, FOXP3, FOXP4, FOXQ1, FOXS1, GATA1, GATA2, GATA3, GATA4, GATA5, GATA6, GFI1, GSX1, HOXA1, HOXB13, HOXC8, HOXD13, ISL2, LEF1, LHX1, LHX8, MEIS1, MIXL1, MNX1, MSX1, MSX2, MZF1, NFATC3, NFIX, NKX2-5, NR2C2, NR4A2, PRRX1, RBPJ, RHOXF1, SOX5, SOX8, SPI1, SRY, TBP, TBX1, TCF7, TCF7L1, TCF7L2, THAP1, TRPS1, ZNF354C

Column: 40104_2024_1120_MOESM1_ESM.xlsx-Table_S11-Table_S11_Tissue_expression_of_the_putative_TFs_in_the_NORSF_core_promoter
Genes (64): ATF1, BARHL1, BARHL2, BARX2, DLX1, EN1, FOXA1, FOXA2, FOXA3, FOXF2, FOXI1, FOXJ2, FOXK1, FOXK2, FOXN3, FOXO1, FOXO3, FOXO4, FOXO6, FOXP1, FOXP2, FOXP3, FOXP4, FOXS1, GATA1, GATA2, GATA3, GATA4, GATA5, GATA6, GFI1, GSX1, HOXA1, HOXB13, HOXC8, HOXD13, ISL2, LEF1, LHX1, LHX8, MEIS1, MIXL1, MNX1, MSX1, MSX2, MZF1, NFATC3, NFIX, NKX2-5, NR2C2, NR4A2, PRRX1, RBPJ, RHOXF1, SOX5, SOX8, TBP, TBX1, TCF7, TCF7L1, TCF7L2, THAP1, TRPS1, ZNF354C
